Paper: PMC8492474
Gene lists read by software from the paper's tables and supplementary files (Rummagene). Names were converted to human gene symbols, whatever the organism studied; row order is not kept.

Column: 41588_2021_930_MOESM3_ESM.xlsx-Supplementary_Table_3-Supplementary_Table_3_Cancer_driver_mutations_identified_in_this_cohort
Caption: Fourteen individuals, aged between **1**  Supplementary Table 1: Clinical summary and phenotypic characteristics of individuals with germline POLE and POLE exonuclease domain mutations. Summary of phenotypic features and disease burden in all individuals in this cohort, as well as those published to date. Supplementary Table 2: Summary of samples including DNA polymerase germline mutation, sequencing method and mutation burden. Supplementary Table 3: Cancer driver mutations identified in this cohort. Cancer driver mutations identified across all cell types studied in this cohort
Genes (27): ATM KDM6A FBXW7 SETD2 KMT2C BCOR AMER1 DDX3X ARID1A ATRX ERBB3 KMT2D PIK3CA ZFHX3 KRAS BRAF GATA3 STAG2 UBR5 NF1 PTEN CDK12 APC TP53 TCF7L2 PIK3R1 ARID2
